Paper: PMC11370482 (part 5 of 10)
Gene lists read by software from the paper's tables and supplementary files (Rummagene). Names were converted to human gene symbols, whatever the organism studied; row order is not kept.

Column: media-2.xlsx-chol-vs-palm_combined-label
Genes (2090): A2M, AAAS, AARS1, AARS2, AASDHPPT, AASS, AATF, ABCE1, ABHD10, ABHD11, ABI1, ABRACL, ABT1, ACAA1, ACAA2, ACACA, ACAD9, ACADM, ACADS, ACADSB, ACADVL, ACAT1, ACAT2, ACBD3, ACIN1, ACLY, ACO2, ACOT13, ACOT7, ACOT8, ACOT9, ACOX1, ACP2, ACSF3, ACSL3, ACSL4, ACTB, ACTBL2, ACTG1, ACTL6A, ACTN1, ACTN4, ACTR1A, ACTR2, ACTR3, ADAMTS1, ADAR, ADD1, ADD3, ADGRE5, ADGRL2, ADNP, ADPGK, ADSL, ADSS2, AFDN, AFG1L, AGA, AGPS, AHCY, AHSA1, AIFM1, AIMP1, AIMP2, AIP, AK2, AK3, AK4, AKAP12, AKAP17A, AKAP8, AKAP8L, AKR1B1, AKR7A2, ALCAM, ALDH18A1, ALDH1B1, ALDH2, ALDH4A1, ALDH5A1, ALDH6A1, ALDH7A1, ALDOA, AMOT, ANAPC7, ANKHD1, ANP32A, ANP32B, ANP32E, ANXA11, ANXA2, ANXA5, ANXA6, AP1B1, AP2A1, AP2A2, AP2B1, AP2M1, AP2S1, AP3S1, APEX1, API5, APMAP, APP, APRT, AQR, ARCN1, ARG1, ARG2, ARID1A, ARID1B, ARID2, ARL3, ARPC1A, ARPC2, ARPC4, ARPC5L, ARSA, ASAH1, ASNS, ASPH, ATAD2, ATAD3A, ATAD3B, ATIC, ATP1A1, ATP1B1, ATP1B3, ATP5F1A, ATP5F1B, ATP5F1C, ATP5F1E, ATP5IF1, ATP5MF, ATP5PB, ATP5PD, ATP5PO, ATP6AP1, ATP6AP2, ATP6V0D1, ATP6V1A, ATP6V1B2, ATP6V1C1, ATP6V1D, ATP6V1E1, ATP6V1G1, ATP6V1H, ATPAF1, ATPAF2, AUH, AURKB, B2M, B3GLCT, BAG2, BAG5, BAG6, BANF1, BAZ1A, BAZ1B, BAZ2A, BCAP31, BCAS2, BCAT2, BCCIP, BCKDHA, BCKDHB, BCL2L1, BCL2L13, BCLAF1, BCS1L, BLMH, BMI1, BMS1, BOP1, BORCS5, BPHL, BPNT1, BRD4, BRD8, BRI3BP, BRIX1, BSG, BTD, BUB3, BUD31, BYSL, BZW1, C1QBP, C1orf35, C8orf82, CA2, CACNG6, CACTIN, CACYBP, CAD, CADM1, CALR, CALU, CAMTA2, CAND1, CANX, CAP1, CAPRIN1, CAPZA1, CAPZA2, CAPZB, CARM1, CAT, CBR1, CBX1, CBX3, CBX5, CCAR1, CCAR2, CCDC124, CCDC134, CCDC22, CCDC47, CCDC86, CCDC93, CCNB1, CCT2, CCT3, CCT4, CCT5, CCT6A, CCT7, CCT8, CD109, CD276, CD2BP2, CD320, CD55, CD63, CD99, CDC123, CDC37, CDC40, CDC5L, CDC73, CDCA8, CDH2, CDK1, CDK11B, CDK12, CDK2, CDK2AP1, CDK4, CDK5RAP3, CDKN2A, CEBPZ, CELF1, CELF2, CENPV, CFL1, CHAF1A, CHAF1B, CHAMP1, CHCHD2, CHCHD3, CHD4, CHERP, CHID1, CHORDC1, CHP1, CHRAC1, CHTOP, CIAO2B, CISD2, CKAP4, CKB, CLIC1, CLINT1, CLK3, CLPB, CLPP, CLPX, CLTA, CLTC, CMAS, CMSS1, CNBP, CNN3, CNP, CNPY2, CNPY3, CNPY4, COA3, COA7, COG6, COIL, COL6A1, COLGALT1, COMMD1, COMMD3, COMMD5, COMMD9, COPA, COPB1, COPB2, COPE, COPG1, COPS2, COPS3, COPS4, COQ3, COQ6, COQ7, COQ8A, COQ8B, COQ9, CORO1B, CORO1C, COX4I1, COX5A, COX5B, COX6C, COXFA4, CPD, CPNE1, CPOX, CPSF1, CPSF2, CPSF3, CPSF6, CPSF7, CPT2, CPVL, CRAT, CREG1, CRELD1, CRELD2, CRNKL1, CROT, CRTAP, CRYZ, CS, CSDE1, CSE1L, CSNK2A1, CSNK2A2, CSNK2B, CSTF1, CSTF2, CSTF3, CTBP1, CTBP2, CTCF, CTNNA1, CTNNA2, CTNNB1, CTNNBL1, CTNND1, CTPS1, CTR9, CTSA, CTSB, CTSC, CTSD, CTSL, CTTN, CUL4B, CUX1, CWC22, CXADR, CYB5A, CYB5R3, CYC1, CYCS, CYRIB, DAP3, DARS1, DARS2, DAXX, DAZAP1, DBN1, DBT, DCTN1, DCTN2, DCXR, DDB1, DDOST, DDRGK1, DDX1, DDX10, DDX17, DDX18, DDX20, DDX21, DDX23, DDX24, DDX27, DDX28, DDX31, DDX39A, DDX39B, DDX3X, DDX41, DDX42, DDX46, DDX47, DDX5, DDX50, DDX51, DDX52, DDX54, DDX56, DDX6, DECR1, DEK, DERL1, DHODH, DHRS4, DHTKD1, DHX15, DHX30, DHX9, DIABLO, DIDO1, DIMT1, DIS3, DKC1, DLAT, DLD, DLG1, DLST, DMAC2L, DMAP1, DNAJA1, DNAJA2, DNAJA3, DNAJB1, DNAJB11, DNAJC10, DNAJC19, DNAJC3, DNAJC7, DNASE2, DNM1L, DNM2, DNPH1, DNTTIP2, DOLPP1, DPF2, DPM1, DRAP1, DRG1, DSG2, DSP, DTYMK, DUT, DYNC1H1, DYNC1LI1, DYNLL1, EARS2, EBNA1BP2, ECH1, ECHDC1, ECHS1, ECI1, ECI2, ECSIT, EDC4, EDEM3, EEA1, EED, EEF1A1, EEF1A2, EEF1B2, EEF1D, EEF1E1, EEF1G, EEF2, EFTUD2, EHMT1, EIF2S1, EIF2S2, EIF2S3, EIF3A, EIF3B, EIF3CL, EIF3D, EIF3E, EIF3F, EIF3G, EIF3H, EIF3I, EIF3K, EIF3L, EIF3M, EIF4A1, EIF4A3, EIF4B, EIF4E, EIF4G1, EIF5A, EIF5B, EIF6, ELAC2, ELAVL1, ELOC, ELOVL1, EMC1, EMC10, EMC2, EMC4, EMC6, EMC7, EMC8, EMD, EMG1, EN2, ENAH, ENO1, ENPEP, ENPP4, ENY2, EPB41, EPB41L2, EPB41L3, EPRS1, EPS15L1, ERAL1, ERAP1, ERH, ERLEC1, ERLIN2, ERO1A, ERO1B, ERP29, ERP44, ESF1, ESYT1, ETF1, ETFA, ETFB, ETFDH, ETHE1, EWSR1, EXOC7, EXOC8, EXOSC1, EXOSC10, EXOSC2, EXOSC3, EXOSC4, EXOSC5, EXOSC6, EXOSC7, EXOSC8, EXOSC9, EXTL2, EZH2, EZR, FAHD1, FAHD2A, FAM162A, FAM50A, FARS2, FARSB, FASN, FASTKD2, FASTKD4, FASTKD5, FBL, FCF1, FDPS, FDX1, FDXR, FECH, FEN1, FH, FHL1, FIP1L1, FKBP10, FKBP14, FKBP1A, FKBP2, FKBP3, FKBP4, FKBP7, FKBP8, FKBP9, FLAD1, FLG2, FLNA, FLNB, FLOT1, FMC1, FMR1, FOXC1, FOXK1, FOXK2, FOXRED1, FOXRED2, FRG1, FSCN1, FSTL1, FTH1, FTL, FTO, FTSJ1, FTSJ3, FUBP1, FUBP3, FUCA1, FUCA2, FUS, FXR1, G3BP1, G3BP2, G6PD, GAA, GADD45GIP1, GANAB, GAPDH, GAPDHS, GAR1, GARS1, GART, GATAD2A, GATB, GATC, GBA1, GCDH, GCN1, GCSH, GDI1, GDI2, GEMIN5, GET3, GFM1, GFM2, GGH, GLA, GLB1, GLDC, GLMP, GLO1, GLOD4, GLRX3, GLRX5, GLS, GLUD1, GLYR1, GM2A, GMPS, GNA11, GNAI2, GNAI3, GNAS, GNB1, GNB2, GNB4, GNG5, GNL2, GNL3, GNPAT, GNS, GORASP2, GOT1, GOT2, GPD1L, GPD2, GPI, GPT2, GPX1, GRB2, GRHPR, GRN, GRPEL1, GRPEL2, GRSF1, GRWD1, GSPT1, GSR, GSTK1, GSTP1, GTF2H1, GTF2I, GTF3C1, GTF3C3, GTF3C4, GTF3C5, GTPBP10, GTPBP3, GTPBP4, GUF1, GUK1, GUSB, GXYLT1, H1-0, H1-1, H1-10, H1-2, H1-3, H1-4, H2AC21, H2AX, H2AZ1, H2BC26, HACD3, HACL1, HADH, HADHA, HADHB, HARS1, HARS2, HAT1, HAX1, HCFC1, HDAC1, HDAC2, HDHD3, HDHD5, HDLBP, HEATR1, HEXA, HEXB, HIBADH, HIBCH, HINT1, HINT2, HK1, HK2, HLA-A, HLA-B, HMBS, HMG20A, HMGA1, HMGB1, HMGB2, HMGB3, HMGCL, HMGN1, HMGN2, HMGXB4, HMOX1, HMOX2, HNRNPA0, HNRNPA1, HNRNPA2B1, HNRNPA3, HNRNPAB, HNRNPC, HNRNPD, HNRNPDL, HNRNPF, HNRNPH1, HNRNPH2, HNRNPH3, HNRNPK, HNRNPL, HNRNPLL, HNRNPM, HNRNPR, HNRNPU, HNRNPUL1, HNRNPUL2, HP1BP3, HPRT1, HRAS, HRNR, HSCB, HSD17B10, HSD17B12, HSD17B4, HSDL2, HSP90AA1, HSP90AB1, HSP90B1, HSPA13, HSPA1A, HSPA1L, HSPA4, HSPA4L, HSPA5, HSPA8, HSPA9, HSPD1, HSPE1, HSPH1, HTATSF1, HTRA2, HYOU1, IARS1, IARS2, IBA57, IDH1, IDH2, IDH3A, IDH3B, IDH3G, IDI1, IGF2BP1, IGF2BP2, IGF2BP3, IGF2R, IK, IKBIP, ILF2, ILF3, IMMT, IMP3, IMP4, IMPDH2, INA, INCENP, INTS13, INTS14, INTS3, INTS5, IPO4, IPO5, IPO7, IQGAP1, ISG20L2, ISOC1, ISOC2, ITGA6, ITGB1, ITM2B, IWS1, JUP, KARS1, KAT7, KDM1A, KHDRBS1, KHSRP, KIF22, KIF2A, KIF5B, KMT2A, KNOP1, KPNA1, KPNA2, KPNA4, KPNA6, KPNB1, KPRP, KRR1, KRT1, KRT10, KRT14, KRT16, KRT2, KRT5, KRT6C, KRT9, KTN1, KYAT3, L2HGDH, LACTB, LACTB2, LAMB1, LAMC1, LAMP1, LAMP2, LAMTOR1, LAMTOR3, LAP3, LARP1, LARS1, LARS2, LAS1L, LBR, LDHA, LDHB, LEMD2, LETM1, LGALS3BP, LGMN, LIG3, LIMA1, LIN7C, LIPA, LLPH, LMAN1, LMAN2, LMNA, LMNB1, LMNB2, LONP1, LONP2, LPCAT1, LRPAP1, LRPPRC, LRRC59, LRRK1, LSM12, LSM4, LTA4H, LUC7L, LUC7L2, LUC7L3, LYAR, LYPLA1, LYRM7, M6PR, MACROD1, MACROH2A1, MACROH2A2, MAGOH, MAIP1, MAK16, MALSU1, MAN2B1, MAPRE1, MARCKS, MARCKSL1, MARS1, MARS2, MAT2A, MAT2B, MATR3, MAZ, MBD3, MCAT, MCCC1, MCCC2, MCM2, MCM3, MCM4, MCM5, MCM6, MCM7, MCTS1, MDC1, MDH1, MDH2, MDN1, ME2, MED24, MED4, MEIS1, METAP1, METTL15, MFF, MGME1, MICU2, MIF, MINPP1, MIPEP, MKI67, MLEC, MLF2, MMAB, MMUT, MOB4, MOGS, MORF4L1, MORF4L2, MPG, MPHOSPH10, MPHOSPH6, MPHOSPH8, MPP2, MPST, MPZL1, MRE11, MRGBP, MRM3, MRPL1, MRPL10, MRPL11, MRPL12, MRPL13, MRPL14, MRPL15, MRPL16, MRPL17, MRPL18, MRPL19, MRPL2, MRPL20, MRPL21, MRPL22, MRPL23, MRPL24, MRPL27, MRPL28, MRPL3, MRPL35, MRPL37, MRPL38, MRPL39, MRPL4, MRPL41, MRPL42, MRPL43, MRPL44, MRPL45, MRPL46, MRPL47, MRPL48, MRPL49, MRPL50, MRPL53, MRPL55, MRPL57, MRPL58, MRPL9, MRPS10, MRPS11, MRPS12, MRPS14, MRPS16, MRPS17, MRPS18A, MRPS18B, MRPS18C, MRPS2, MRPS22, MRPS23, MRPS24, MRPS25, MRPS26, MRPS27, MRPS28, MRPS30, MRPS31, MRPS34, MRPS35, MRPS5, MRPS6, MRPS7, MRPS9, MRRF, MRTO4, MSH2, MSN, MTA1, MTA2, MTARC1, MTCH2, MTERF3, MTF2, MTG1, MTHFD1, MTHFD1L, MTHFD2, MTIF2, MTO1, MTPAP, MTPN, MTREX, MTRF1L, MTX1, MTX2, MYBBP1A, MYCBP, MYDGF, MYEF2, MYH10, MYH9, MYL12B, MYL6, NAA10, NADK2, NAGA, NAGLU, NAP1L1, NAP1L4, NAPA, NARS1, NARS2, NASP, NAT10, NAXE, NBN, NCAPG, NCBP1, NCBP3, NCLN, NCOA5, NCSTN, NDEL1, NDRG3, NDUFA10, NDUFA13, NDUFA5, NDUFA7, NDUFA8, NDUFA9, NDUFAF1, NDUFAF2, NDUFAF3, NDUFAF4, NDUFAF7, NDUFB10, NDUFB11, NDUFB2, NDUFB5, NDUFB9, NDUFS1, NDUFS2, NDUFS3, NDUFS5, NDUFS6, NDUFS7, NDUFS8, NDUFV1, NDUFV2, NECTIN2, NEDD8, NEFL, NEFM, NENF, NEU1, NFS1, NGDN, NHERF1, NHERF2, NHP2, NID1, NIF3L1, NIFK, NIP7, NIPBL, NIPSNAP1, NIPSNAP2, NIPSNAP3A, NKAP, NKRF, NKTR, NLN, NME1, NME2, NME3, NME4, NOA1, NOC2L, NOC3L, NOC4L, NOL10, NOL11, NOL6, NOL7, NOL9, NOLC1, NOM1, NOMO1, NOMO2, NONO, NOP10, NOP14, NOP16, NOP2, NOP53, NOP56, NOP58, NOP9, NOTCH2, NPC2, NPEPPS, NPLOC4, NPM1, NPM3, NPTN, NRAS, NSA2, NSD2, NSDHL, NSF, NSMCE4A, NSUN2, NT5DC2, NT5DC3, NTHL1, NTPCR, NUBPL, NUCB1, NUCB2, NUCLEOLIN, NUDC, NUDT16L1, NUDT19, NUDT21, NUDT9, NUMA1, NUP107, NUP133, NUP153, NUP155, NUP160, NUP188, NUP205, NUP210, NUP214, NUP35, NUP37, NUP42, NUP43, NUP50, NUP54, NUP58, NUP62, NUP85, NUP88, NUP93, NUP98, NUTF2, NVL, NXF1, NXT2, OAT, OCIAD1, OGDH, OGFOD3, OGT, OLA1, OPA1, ORC3, OS9, OSTC, OXCT1, OXSM, P3H1, P3H3, P3H4, P4HA1, P4HA2, P4HB, PA2G4, PABPC1, PABPC4, PABPN1, PAF1, PAFAH1B2, PAFAH1B3, PAICS, PAK1IP1, PALS2, PAM16, PARK7, PARN, PARP1, PAXBP1, PBRM1, PC, PCBD1, PCBP1, PCBP2, PCBP3, PCCA, PCID2, PCK2, PCNA, PCYOX1, PCYOX1L, PDCD11, PDCD2, PDCD2L, PDCD6IP, PDE12, PDHA1, PDHB, PDHX, PDIA3, PDIA4, PDIA5, PDIA6, PDK1, PDK3, PDLIM1, PDP1, PDS5A, PDS5B, PDSS2, PDXK, PDZD11, PEBP1, PEF1, PES1, PEX14, PFAS, PFDN5, PFN1, PGAM1, PGAM5, PGD, PGK1, PGM2, PGRMC1, PGRMC2, PHB1, PHB2, PHF14, PHF3, PHF5A, PHF6, PHGDH, PHIP, PHRF1, PICALM, PIGK, PITRM1, PKM, PLA2G15, PLBD2, PLD3, PLEC, PLOD1, PLOD2, PLOD3, PLRG1, PLS3, PLXNB2, PMPCA, PMPCB, PNN, PNO1, PNP, PNPO, PNPT1, POFUT1, POFUT4, POGLUT2, POGLUT3, POGZ, POLDIP2, POLDIP3, POLR1A, POLR1B, POLR1C, POLR1E, POLR1F, POLR2B, POLR2C, POLR2E, POLR2G, POLR2L, POLRMT, POMK, PON2, POP1, POTEF, PPA1, PPA2, PPAN, PPHLN1, PPIA, PPIB, PPIE, PPIF, PPIG, PPIH, PPIL1, PPIL3, PPM1G, PPOX, PPP1CA, PPP1CB, PPP1CC, PPP1R10, PPP1R12A, PPP1R7, PPP2CA, PPP2R1A, PPP2R1B, PPP2R2A, PPP5C, PPP6C, PPT1, PPT2, PPWD1, PQBP1, PRAF2, PRC1, PRCP, PRDX1, PRDX2, PRDX3, PRDX4, PRDX5, PRDX6, PREPL, PRIM2, PRKAG1, PRKAR1A, PRKAR2A, PRKCSH, PRKDC, PRMT1, PRMT5, PRORP, PRP4K, PRPF19, PRPF3, PRPF31, PRPF38A, PRPF38B, PRPF4, PRPF40A, PRPF6, PRPF8, PRPS1, PRR3, PRXL2A, PSAP, PSAT1, PSIP1, PSMA1, PSMA2, PSMA3, PSMA4, PSMA5, PSMA6, PSMA7, PSMB1, PSMB2, PSMB6, PSMC1, PSMC2, PSMC3, PSMC4, PSMC5, PSMD1, PSMD10, PSMD11, PSMD13, PSMD14, PSMD2, PSMD3, PSMD6, PSMD7, PSME2, PSME3, PSPC1, PTBP1, PTBP2, PTBP3, PTCD1, PTCD3, PTGES2, PTGES3, PTGR3, PTK7, PTPRF, PTPRK, PTRH1, PUF60, PUM3, PURA, PUS1, PVR, PWP1, PWP2, PXDN, PYCR1, PYCR2, PYGL, QARS1, QKI, QRSL1, RAB10, RAB11B, RAB11FIP1, RAB14, RAB18, RAB1A, RAB1B, RAB21, RAB2A, RAB32, RAB5A, RAB5B, RAB5C, RAB7A, RAB8A, RAB9A, RABL3, RACGAP1, RACK1, RAD21, RAD23B, RAD50, RAE1, RAI14, RALY, RAN, RANBP1, RANBP2, RANGAP1, RAP1A, RAP1GDS1, RAP2C, RARS1, RARS2, RBBP4, RBBP5, RBBP6, RBBP7, RBFA, RBM10, RBM12B, RBM14, RBM15, RBM15B, RBM17, RBM19, RBM22, RBM25, RBM26, RBM27, RBM28, RBM3, RBM34, RBM39, RBM4, RBM42, RBM45, RBM5, RBM7, RBM8A, RBMX, RBMX2, RCC1, RCC2, RCL1, RCN1, RCN2, RDH13, RDX, RECQL5, REEP5, REEP6, REPS1, REXO2, REXO4, RFC1, RFC2, RFC3, RFC4, RFC5, RHOA, RIF1, RING1, RNASET2, RNF13, RNF2, RNF20, RNH1, RNMT, RNPS1, RO60, RPA1, RPA2, RPA3, RPF1, RPF2, RPIA, RPL10, RPL10A, RPL11, RPL12, RPL13, RPL13A, RPL14, RPL15, RPL17, RPL18, RPL18A, RPL19, RPL21, RPL22, RPL23, RPL23A, RPL24, RPL26, RPL27, RPL27A, RPL28, RPL29, RPL3, RPL30, RPL31, RPL32, RPL34, RPL35, RPL35A, RPL36, RPL36AL, RPL37, RPL37A, RPL38, RPL39, RPL4, RPL5, RPL6, RPL7, RPL7A, RPL8, RPLP0, RPLP1, RPLP2, RPN1, RPN2, RPP14, RPP25L, RPRD1A, RPRD1B, RPRD2, RPS10, RPS11, RPS12, RPS13, RPS14, RPS15, RPS15A, RPS16, RPS17, RPS18, RPS19, RPS2, RPS20, RPS23, RPS24, RPS25, RPS26, RPS27, RPS27A, RPS28, RPS29, RPS3, RPS3A, RPS4X, RPS5, RPS6, RPS7, RPS8, RPS9, RPSA, RRAGA, RRBP1, RRP1, RRP12, RRP15, RRP1B, RRP36, RRP8, RRP9, RRS1, RSAD1, RSBN1L, RSF1, RSL1D1, RSL24D1, RTCB, RTN3, RTN4, RTRAF, RUVBL1, RUVBL2, SAE1, SAFB, SAFB2, SAMM50, SAR1B, SARNP, SARS1, SARS2, SART1, SATB1, SCAF1, SCAF11, SCAF4, SCAF8, SCAMP3, SCARB1, SCARB2, SCD, SCFD1, SCFD2, SCML2, SCO1, SCO2, SCP2, SCRIB, SDAD1, SDCBP, SDF2, SDF2L1, SDF4, SDHA, SDHAF2, SDHB, SDR39U1, SEC11A, SEC13, SEC23A, SEC24B, SEC31A, SEC61B, SEH1L, SEL1L, SENP3, SEPTIN11, SEPTIN2, SEPTIN6, SEPTIN9, SERBP1, SERPINH1, SET, SF1, SF3A1, SF3A2, SF3A3, SF3B1, SF3B2, SF3B3, SF3B4, SF3B6, SFPQ, SFXN1, SGF29, SGSH, SHMT2, SIGMAR1, SIL1, SIN3A, SIRT3, SKIC8, SKP1, SLC1A5, SLC25A1, SLC25A11, SLC25A13, SLC25A24, SLC25A3, SLC25A5, SLC25A6, SLC3A2, SLIRP, SLIT2, SLITRK5, SLTM, SMARCA4, SMARCA5, SMARCB1, SMARCC1, SMARCC2, SMARCD1, SMARCD2, SMARCE1, SMC1A, SMC2, SMC3, SMC4, SMCHD1, SMU1, SNAP23, SNAP29, SNAPIN, SND1, SNRNP200, SNRNP40, SNRNP70, SNRPA, SNRPA1, SNRPB, SNRPB2, SNRPC, SNRPD1, SNRPD2, SNRPD3, SNRPE, SNRPF, SNRPG, SNTB2, SNU13, SNW1, SNX2, SNX27, SNX3, SNX6, SOD1, SOD2, SON, SPC24, SPCS2, SPCS3, SPEN, SPOUT1, SPR, SPRYD4, SPTAN1, SPTBN1, SPTBN2, SRCAP, SREK1, SRM, SRP14, SRP54, SRP68, SRP72, SRP9, SRPK1, SRRM1, SRRM2, SRRT, SRSF1, SRSF10, SRSF11, SRSF2, SRSF3, SRSF4, SRSF6, SRSF7, SRSF9, SSB, SSBP1, SSR1, SSR3, SSR4, SSRP1, ST13, STAG2, STAU1, STIP1, STK26, STMN1, STOM, STOML2, STRAP, STRBP, STRN, STUB1, STX12, STXBP2, STXBP3, SUCLA2, SUCLG1, SUCLG2, SUGP2, SUMF2, SUMO1, SUMO2, SUPT16H, SUPT5H, SUPT6H, SUPV3L1, SURF4, SURF6, SUSD5, SUZ12, SYMPK, SYNCRIP, SYNJ2BP, TACO1, TAF15, TAF5, TAGLN2, TALDO1, TAMM41, TARDBP, TARS1, TARS2, TASOR, TBL3, TCERG1, TCOF1, TCP1, TCTN3, TDRKH, TEX10, TFAM, TFAP4, TFB1M, TFB2M, TFCP2, TFG, TFIP11, TFRC, THOC1, THOC2, THOC3, THOC5, THOC6, THOC7, THOP1, THRAP3, TIAL1, TIMCC, TIMM13, TIMM17A, TIMM17B, TIMM44, TIMM50, TIMM8A, TIMM9, TKT, TLE3, TLN1, TMED10, TMED2, TMED3, TMED5, TMED7, TMED9, TMEM106B, TMEM109, TMEM33, TMEM43, TMOD3, TMPO, TMX1, TMX2, TNPO1, TNPO3, TOMM22, TOMM40, TOMM70, TOP1, TOP2A, TOP2B, TOR1A, TOR1AIP1, TOR1AIP2, TOR1B, TOR2A, TOR3A, TP53, TP53BP1, TPD52L2, TPI1, TPM3, TPM4, TPP1, TPR, TPRKB, TPT1, TPX2, TRA2A, TRA2B, TRAP1, TRIM27, TRIM28, TRIP10, TRMT10C, TRMT1L, TRMU, TRNT1, TRUB1, TRUB2, TSFM, TSN, TSPAN3, TSPAN6, TSPO, TSPYL1, TST, TTLL12, TTYH3, TUBA1A, TUBA1B, TUBA1C, TUBB, TUBB2B, TUBB4B, TXN, TXN2, TXNDC12, TXNDC15, TXNDC16, TXNDC17, TXNDC5, TXNRD1, TXNRD2, TYSND1, U2AF2, U2SURP, UBA1, UBA2, UBA52, UBAP2L, UBE2G2, UBE2I, UBE2N, UBE4A, UBQLN4, UBTF, UBXN4, UCHL5, UCK2, UFC1, UFL1, UGGT1, UHRF1, UMPS, UPF1, UQCC2, UQCR10, UQCRB, UQCRC1, UQCRC2, UQCRFS1, UQCRH, UQCRQ, UROD, USO1, USP10, USP14, USP39, USP5, USP7, UTP14A, UTP15, UTP18, UTP20, UTP3, UTP4, UTP6, UTRN, VAMP7, VARS1, VAT1, VCL, VCP, VDAC1, VDAC2, VDAC3, VIM, VIRMA, VMA22, VPS26A, VPS29, VPS35, VPS45, VPS4B, VRK1, WARS1, WARS2, WDR1, WDR12, WDR18, WDR26, WDR3, WDR33, WDR36, WDR43, WDR46, WDR5, WDR74, WDR75, WDR77, WDR82, WIZ, XAB2, XPNPEP1, XPNPEP3, XPO1, XPO5, XRCC1, XRCC5, XRCC6, XRN2, YARS2, YBX1, YBX3, YEATS4, YES1, YLPM1, YTHDC1, YTHDF2, YWHAB, YWHAE, YWHAG, YWHAH, YWHAQ, YWHAZ, ZBTB33, ZC3H11A, ZC3H14, ZC3H15, ZC3H4, ZC3HC1, ZFR, ZMPSTE24, ZMYM4, ZMYND8, ZNF280C, ZNF281, ZNF326, ZNF503, ZNF512, ZNF638, ZNF644, ZNFX1, ZW10
